Paper: PMC12894977 (part 2 of 2)
Source: Rummagene, which extracts columns of genes from supplementary tables. Genes are given as human symbols even where the study used another organism, and not in the table's order.

Column: 41698_2025_1270_MOESM4_ESM.xlsx-DEG_Monocyte_PBMC-gene
Genes (1771): USP32 NDUFB7 GPATCH8 BCL3 SNTB1 EIF2S2 PHF3 APEX1 MEGF9 JMJD1C MARCKSL1 RPL38 ATF6 ALOX5 ADISSP TRAFD1 QPCT SRP72 ZNF638 RPS10-NUDT3 IL13RA1 COG5 ZNF706 HNRNPA3 P4HB SERINC1 PPP2R5C GRSF1 MIA3 STXBP5 CD302 ZNF277 COPS3 EIF1B RPS11 SERINC3 COXFA4 HSPA8 FOLR3 HNRNPA1 ATP5MC3 ARL8B DGKD ATP11A SNRPC H2AC20 XPO1 PUM1 NDUFA3 RPL15 NDUFC1 CNTRL RBX1 EEF1A1 RBP7 CD4 MANBA ZFR MAPK14 ACAA1 SLC66A2 MNDA SP100 TRPS1 P2RY8 CD300C UQCR11 SEMA4A SP110 LAT2 GRK6 TTC3 RPS8 COA1 MICOS13 TBC1D8 ASGR2 KDM3B CAPNS1 GAPDH MCTS1 CDA CD33 ID2 FAM110A EIF3A ATP5F1D WDFY2 AKR1A1 PPP6C YME1L1 NLRP1 IL6R PNPLA8 LILRB2 COPB1 FES ANKIB1 TRAK1 MAZ EVI5 GLB1 ROCK1 CEP170 DHX9 RNF130 EMP3 EP300 TREM1 KCNAB2 COLGALT1 ATXN1 IER5 CD1D RAPGEF1 ANKRD13A KAT6A SSR2 MAP2K2 SMARCD2 EIF3F ANXA1 TRIM38 RPS27A RNPEPL1 TUSC2 NF1 ZDHHC20 EEF1G RSRC1 KMT5B PTP4A2 CHD2 ZNF292 LAMTOR2 TNFSF10 HOOK2 NCOA2 MED13 ITFG1 NICOL1 APP TIMM8B PSMD7 PCNX1 INPP5D CYP1B1 CDKAL1 DNAJA2 FKBP3 MBOAT7 SMAP2 NSMCE1 TK2 HSPE1 SRGN SIPA1L1 SF3B2 XRCC4 BACH1 NCOR1 SH3KBP1 VPS13B MRPL41 E2F3 APLP2 CPVL BTBD7 TRAF7 ZNF217 FAM50A ADD3 MRPL52 NPL PPA1 PELI2 EFHD2 ANP32E KDELR1 CYSTM1 PHF21A ANXA7 ORMDL1 NLRC5 TRMT1 BEST1 SPIDR PIP4K2A SRSF11 EIF3B RASSF4 JUNB KPNB1 CLASP2 KLF4 LFNG BIRC6 PTBP1 PPP2R5E YIPF3 MAP2K1 EPSTI1 OSCAR WDR33 RPS16 RXRA RPS19BP1 SEC61G CDK12 CDKN1A NUP214 GABARAPL2 ARID2 PLEKHJ1 NBR1 OSBPL9 STIM1 HADHA PMPCB LMBRD1 PPP2R5A RPL23A PTAFR COPS5 NSRP1 DNAJC4 PTK2B TMTC2 ZNF467 XBP1 UNC119 IFI35 CIAO2B SNX27 NDUFS5 TKT ZNF148 CALCOCO2 PADI4 SELENOW TRIP11 SARNP RACK1 LPGAT1 HSD17B4 SAFB SETD5 FLI1 ANKS1A MYADM PAG1 UBL3 RAB1A CD48 ARID4A RAP1B COP1 CPSF2 RPS19 BLTP3B HOOK3 SH3BGRL3 HLA-C RAB21 RAC1 NT5C3A MED13L KLHL8 RIPOR2 UBE2E1 UBA3 FKBP1A MTARC1 ZEB2 ROMO1 GOLGA4 ISG15 PRELID1 PHF20L1 RSF1 NAXE PDHB EVL FRYL ITGB1 ATP6V0D1 LIPA MXD4 MPP7 ATF6B ASAH1 KLF13 ZNF644 PBX3 USP47 RPS6 FMNL1 IAH1 TMEM59 HACD4 CHCHD10 MT-ND1 GSAP MYD88 CIB1 NSMCE2 MICU2 MARCKS MT-ND4 CFD UQCRC1 RAB27A SUB1 IER2 LARP7 UQCRB COTL1 AGO3 CELF2 EWSR1 NSD3 HMOX1 LGALS2 DDX60L NUFIP2 AFF1 BTBD9 IGBP1 ZMIZ1 VAMP8 METRNL ZNG1E SETDB1 PLSCR3 RANBP2 SETX EFR3A TOMM20 LAMTOR4 CUTA CAPZA1 PPP1R7 ERBIN VPS29 DOCK8 FCER1G TMEM91 COX5B HNRNPD TRIM4 RPL7 NHP2 NHERF1 LBR TAX1BP1 SLMAP EVI2A GLUL CTBP1 RPL6 ADPGK UBR5 ARMH3 THRAP3 ARCN1 SLC12A6 EXT1 TENT2 IFI30 CD36 NCOA4 ATF4 ATXN2 ZFAND3 DERA DCAF7 SLC36A4 CCT8 FBL ZNF438 LY86 PLSCR1 PHIP MYO1F MIF4GD NUTF2 UBL5 HK1 MKNK1 STAG2 UCP2 MAN1A2 GCA EIF2A POLR3GL H2AC6 CLMN LAIR1 ADGRE2 RAD51B STX11 SREK1 METTL9 LYSMD2 EFTUD2 NUP50 XAF1 NEK7 UBE3A BRD7 LAMP2 PIP4P2 NUP58 TNRC6B TMA7 MARF1 NRDC RAB3D MCOLN1 BABAM2 NR4A1 BRD4 SPOPL SRSF5 EIF3E PLXDC2 PHF11 HAGH RPSA HLA-B PSMB4 PPM1M FTL BCAS3 APIP TCF7L2 FAR2 RBM5 TPI1 NLRP3 ATP6V1A PLBD1 ARID1A P2RY13 GPAT3 NME2 TRIM56 CAPZB CCAR1 TNFSF13B NIPSNAP2 CDC5L EIF3L USP34 MAFB PICALM PDS5B ARHGAP15 MIEN1 CD52 ACP3 NUB1 HVCN1 MT2A VSIR SNN CD14 ATP5ME RBM33 ACTR2 AKAP9 ZFAND6 SETD2 MAML3 ELF1 SERPINB9 UBR4 NOP53 CFLAR CREB5 NACA TBC1D10C MRPL16 PKN1 SERPINB8 CDC40 XRN1 PRPF40A IFI44L CDC73 JAGN1 JAK3 S100A4 IREB2 TRPM7 ICAM2 PTPRC ST6GALNAC3 NCOA3 NUMB PTRHD1 APOBEC3A MT-ND5 TBC1D9 PNISR HEXB CNBP TOMM7 PEA15 RNF145 TET3 DGKZ LYPLAL1 CCT7 AIF1 DDAH2 PLAC8 TMEM71 FAM117B RIN2 TGFBI MTMR3 TRAPPC10 GM2A ABRACL ITPR1 DUSP1 EML4 FIS1 ACTN4 CSTA NOP10 RPL34 DGUOK ALKBH7 STT3B APOL3 LYZ HSP90AA1 MYO5A FXR1 NRG1 HNRNPC COMMD10 ARFGAP2 PFDN2 DUSP23 RPL13A PNN PLEKHO1 RPL14 TMEM164 BLOC1S1 NSA2 CUL1 TOX4 FKBP8 TOP1 MKLN1 TNFAIP2 RPL35A USP25 MS4A6A GIGYF2 GLTP CORO1B TASOR ACSL4 SPI1 RNF146 CAMK2D ECI1 CAP1 RBM25 ARL15 PABPC1 STX10 CD300A POLR2L UBE2L6 CHD8 RPL18 NDUFS4 ARHGEF3 CNPPD1 UBE2V1 EIF4A2 MOB1A PBRM1 CCDC88C MRFAP1 GSTO1 MICOS10 CD46 RPL9 RPS6KA4 NAMPT HMGB1 NAPRT DLG1 GABARAP FCGR3A NAP1L1 NFAM1 RICTOR TBCA PCBP2 TNFAIP8 SRP54 TCF12 WASHC2C TLE5 PGD PRKCE RASSF2 ALYREF SCAPER SAMD9L RAPGEF2 WSB1 GSK3A GLRX PUDP STXBP3 TSPO NAIP MFSD1 STK4 S100A9 AGFG1 DDX3X CSK RPL37A NCOA1 EGR1 KIDINS220 MSL3 HMGA1 NAGK RNF24 IKBIP RAD21 RARA KLF3 MEF2A FAR1 COX7C NEMF RPL13 CLEC4E SECTM1 MAP3K20 PABPN1 TAGAP RAD23A MIS18BP1 FNDC3A ATP6V0E1 GYG1 RPLP2 OSBPL8 LAPTM5 FGD4 PISD RTN1 CUX1 CTBS WDR70 POLR2A C6orf62 RPL27A TMT1A ECHDC1 GPS2 SSB CREBRF RGS19 SSBP2 POLK TMEM33 HSBP1 LCOR CYBC1 CEBPD RPL4 HNRNPL DNAJB1 BMPR2 LPXN SAT1 ATOX1 EDF1 HDGF MTCH1 CREBBP BID SEPTIN9 CDC42SE1 FBXL5 LST1 GNG10 ATP5F1E POLD4 IDH1 LMO2 BBX CR1 USP48 RNF213 PCMT1 SSBP4 MLXIP EIF5A TRA2A GCH1 STK3 CES1 PARP9 CAMK1 ATP11B BCAP31 VAV1 FOXN2 RBM47 FAM89B PXK AGTPBP1 BPTF TLN1 CUL5 VNN2 TLE4 SFPQ CPT1A GNG5 RTCB LMNB1 CBX3 RPS18 IKZF1 MAPKAP1 ALG13 DYSF NDUFA6 NBAS RNF216 F5 WASHC4 LY6E DPYD SLC6A6 EIF4A1 PLEK STAT6 GLS GRHPR RNPS1 TAF10 MYCBP2 RCSD1 MT-ND6 PSMC1 CCDC69 SYNGR2 STAB1 UGP2 ANTXR2 TMEM170B TTC14 SRSF9 CMTM6 COX5A DDT RHOA UBXN4 UBE2E2 JPT1 PIM3 ELOB SNX13 WDR1 PPP1R14B PRDX5 ICAM3 WAC PLP2 TMEM154 SSNA1 RPL21 TTC39C RHOT1 GOLGA7 CDK2AP1 GOLGB1 SLC39A11 PMVK USP3 CLTB ATXN7L1 DDRGK1 SNF8 CEP85L NLRP12 REV3L RPL17 ANAPC11 ELOVL5 DEGS1 ARHGDIA SLC49A4 FAM32A PRAM1 SSR4 TMSB10 R3HDM1 IMPA2 PSMA3 ZNF106 CDC42EP2 SMIM26 CDK13 SIRAL2 TMEM123 TMEM14C IRF5 RPS2 ZNF516 PLAUR GATAD2B LILRA1 TOR1AIP1 SAP30 HLA-DPA1 CTSH CNIH1 GNAS GDI1 ACADVL DYNC1LI1 HIPK2 C19orf38 GMDS LDLRAD4 COX4I1 BRK1 PUM2 CERT1 RPL26 ETHE1 DYNC1LI2 GAPVD1 ADGRE5 SYF2 PITPNA RPS10 PNPLA2 CDK2AP2 CHP1 USP10 SYNE1 PPT1 COPS2 SQOR SEC31A EMD ATRN SMIM14 MSN CCPG1 ECHS1 RPS20 SIGLEC7 ATAD2B NFKBIZ CRTC3 IGSF6 RPS17 MSRB2 TMX4 PHACTR2 YBX1 FNDC3B ARF6 LGALS3 AZI2 CDK19 CYTIP MAN2A1 UBA52 LSM7 HERC2 FCHSD2 KIF13B BTAF1 EPC2 OAS2 ALOX5AP ZNF407 TRIP12 FAF1 RASGRP4 ARHGAP1 KLF10 CYFIP2 HELZ TGFB1 FDFT1 PLXNB2 LTB4R TSR3 CNPY3 RUNX1 MAX VTA1 TBC1D5 ARLN CAST NENF EMB FCGR2B PARP4 HMGN2 NDUFA13 LRRC25 SECISBP2L FBXO7 NECAP2 DENND1A RABGAP1 PLPPR2 MPLKIP PSPC1 SLC24A4 PRKAG2 HSPB1 COA4 RAN AKNA TASOR2 PRKCSH INSR TBC1D2 MPEG1 AGTRAP SARAF CCDC59 SRP9 PLEC CASP8 TMEM208 GRK3 SEC24B CXCL16 STX16 PHC2 UBB FRY GIMAP1 GNAI2 IVNS1ABP AGO4 ASH1L YWHAH ITGAM CPD FAM13A ATXN7L3B FLNA CIRBP CD164 COX7A2 YTHDF3 SMS PARP8 PRDX1 PSMA1 ARL8A PLCB1 TAF1D UBR2 RASA3 MAF1 EEF1D RAB10 STK17B NDUFB2 AKT1 SEC63 PARP14 IFITM2 JUND TM9SF3 ABI3 ENO1 MBOAT1 SNX14 MGST1 MYO1G MDH1 KCTD12 PLAAT3 ITCH VPS51 SCFD1 IFI44 MCEMP1 PTPRJ JAML STAG1 NAAA LARP1 FBXW5 CDC37 ARHGAP24 BTG1 GRIPAP1 PPP4R3B PRKCB GAB2 IMMT GIMAP4 PFDN5 CALM3 UBE4B CORO1C HLA-DRA CA5B SMARCE1 USP8 RSL1D1 SHARPIN N4BP2L2 BAZ2B ABI1 KIAA0930 ADAM15 ZNF33A EMILIN2 SNX18 OS9 STRN3 RBFOX2 ACTR3 RBM6 HSD17B11 DBNL RSBN1L HM13 ATM LILRB1 DNTTIP1 MORC3 SDCCAG8 CSNK1G2 SCPEP1 IPMK RPS4X FIG4 KIF13A CALHM6 UBE2K CLNS1A FOXJ3 AQP9 RPS14 LRMDA TXNIP SLC11A1 EVI2B MGST2 SEPHS2 HMGB2 NDUFS1 ATG7 BAX MTMR11 NCOR2 MARCHF1 SIK3 GTF2I CSF2RA CCDC88A TMCC1 OGA TSC22D3 TPM4 WDR45 CREB1 PSMD6 CALML4 APOL6 MRPL23 DNAJC7 GRK2 PKN2 KDM6A IKBKB DNAJC13 ARRB1 HLA-DMB ETNK1 SPINT2 MICAL2 PDXK COPG1 NDUFAF3 UBA7 IL15 SH3BP2 GSK3B UXT PHF20 RBL2 PHKB RIPOR1 SUMF1 DECR1 EHBP1L1 PQBP1 SHISA5 PIK3R5 CCDC6 SLK ARAP2 SAMD9 BAZ1B CD37 C3AR1 MARK3 URI1 NUCLEOLIN ZBED11 PRCP ANTKMT PPP1R10 GPBAR1 RPL24 PSMC4 IFITM3 VMP1 ZMYM2 TNKS FBXW7 NCSTN ADAR RPS3A EIF4H H1-4 CKAP4 EIF5B PILRA IFNGR2 GUK1 LRRFIP1 HLA-DRB5 TUBA1B NUCKS1 C1QA PPP1CC TUBB4B TPGS1 SP1 GDAP2 TTC17 SAFB2 OGFRL1 RPL36A PTPN6 NSL1 ARHGAP25 RASGRP2 ATXN3 ERP29 SNX17 HDAC9 CSTB RPS29 WAS SNRPG ECPAS RIF1 ABHD3 HSPA5 TAF15 CREG1 AHCYL1 TRIM26 ETS2 KLHL2 BTN3A2 NDUFA11 HLA-A EIF2S3 GSR ANP32B GNB1 ZC3H13 TLR2 WIPF1 IER3 SBNO2 CYRIB FOSL2 SLC25A37 S100A6 KLF6 SEPTIN7 SLAIN2 WASF2 CD55 CHCHD2 KCNE3 PIK3CB ZNF518A SMARCD3 CALR CLASP1 DMXL2 SLC22A15 PGP TIAM1 TAOK1 CSGALNACT2 RBIS CPQ MT-CO3 CARS2 IRAK3 RPL10A UBE2M C2CD5 RSRC2 ACIN1 TRIM22 FBXO11 OSER1 AHR PPP1CA HERC4 NDUFS3 ERC1 GAPT ATP5MG RBM15B SNRK ARID4B C1orf162 ZNF207 KPNA3 CAT LYN UBALD2 TBL1X RNH1 ANXA5 COX8A MOSPD2 DYNLL1 SERPINB1 MARCHF2 EEF2 MYL6 RB1CC1 PPIP5K2 S100A12 PPIG CX3CR1 STX6 RBM4 ST8SIA4 BRD3 ATP6V1E1 PDE3B GPBP1L1 SRPK2 DNAAF9 MED15 TANK ATRX ARHGAP26 EIF4B TALDO1 TPCN1 GBF1 CCNL1 CD300LF STAT1 SIRPB2 SASH1 PDCD4 APOO ZMYM4 LDHB AURKAIP1 OXA1L ANKRD11 MKNK2 MAP3K5 TIAL1 S100A11 RAB8B ERP44 SLC2A9 UBA2 CARD19 CPNE3 SPTLC2 CRTAP G6PD ADNP ATP5F1C ITM2B TOM1 CD44 H4C3 HAUS4 BRI3 TRERF1 ADA2 XRN2 ZFP36L1 PAN3 SERF2 MEFV RPL31 SDHC COX7A2L SFSWAP NT5C RFX3 SOS1 TUBB TYMP ATP9B RPS13 TNS3 CD53 MBD5 ELF2 STUB1 TSG101 TOP2B GRINA CYLD GLIPR1 CXorf38 LRRFIP2 FAM111A ANXA6 ANKRD13D TMEM131 ANKRD17 HK3 PRMT2IP IQGAP2 CRBN SAP18 TLK2 KDM7A ARIH1 ATP5F1A BCL7C MT-ATP6 PHF14 TIMP1 COMMD6 TMX1 MID1IP1 SNRPA SSU72 ALDH2 MLKL BRD2 JARID2 NLRC4 PTEN TNPO3 MT-ATP8 BTBD1 PHACTR4 GINM1 AP2S1 PHC3 EIF3I ZBTB7A SRRM2 CRIP1 SCLT1 EZR TUBA1A FYTTD1 MICU1 FCN1 GPX1 MTX1 PPP1R21 STAT2 PIKFYVE S100Z PCF11 SCAF8 DPEP2 JAK2 MIDEAS THOC2 HNRNPM AKAP13 IFIT2 NIPBL PLEKHM2 RPL37 FAM107B FRG1 SLA SPG11 RAB24 MIF CUL3 GNG2 MT-ND2 MAP3K11 RTN3 STAU1 LTAP1 SENP6 BICRAL GCC2 PSMG2 RHOB GPR65 SNRPB2 ACER3 RPL28 QKI PAPOLA CAPN7 NONO VPS13C IL17RA COPB2 METTL26 DYM RNF167 SUZ12 UBC TAP1 SMCO4 NASP SMNDC1 LCORL PHPT1 AGPAT3 SHTN1 GTF2F1 CEP63 PET100 TENT5A ECH1 CSDE1 BAZ1A ATP5MF CEP350 CNTLN MT-CO1 TBC1D22A PSTPIP2 NDUFAF8 IRS2 FRAT2 SDF2L1 SELL UQCR10 FGL2 ARL6IP4 RGS2 SEC11A ACTB CYTH4 SULT1A1 GIMAP2 CLEC4A PLXND1 NMI LSM14A NCF2 CLEC12A TTYH3 FBXL17 GIT2 MT-CYB RHOC CTNNB1 REEP3 EIF2AK2 MAP3K8 TMEM134 IRAG2 PIAS1 AFTPH CDC42SE2 F13A1 DYRK1A RNF149 CRLF3 OPA1 FKBP5 PSMC6 CACUL1 NADK VRK2 RCOR3 PCBP1 TIMP2 KANSL1 NSF CPSF6 AP2M1 RNF187 MXD1 CTSB VPS8 CD81 IFI16 CSF3R UTP3 GALNT2 CBL CYB5R4 EMC3 DAPP1 PAXX MYOF RILPL2 METAP2 ATP5MK SNX2 HNRNPH1 MYO9B FAM174C WNK1 ANXA2 APAF1 GOLM2 DGCR2 CCNK SPTLC1 QARS1 HIPK1 PLIN2 NDUFB1 PTPRE RPS28 TET2 AKAP10 RBMX ROCK2 FTH1 DIAPH2 IL6ST MRPL21 EDEM3 WDR7 RPL22 RAB11FIP1 APOBR USP15 RNASET2 SEC62 FKBP15 USO1 MS4A7 SLC16A3 GLG1 LRPAP1 JDP2 RPL22L1 HINT1 RAB5C CCR2 OAZ1 PWWP2A PSME3IP1 ADAP2 RSL24D1 UBAP1 ZYX SP3 RAF1 CST3 SH2D3C NDUFA1 CITED2 KIAA0319L SUPT20H GUSB PPA2 PTDSS1 DNPH1 SOAT1 ERGIC3 IFI6 LRRK2 GIMAP8 VCAN UQCRC2 DGKG BTG2 SPG7 SOS2 TPT1 ZBTB20 CD86 TMEM65 CLEC7A CASP4 MARCHF7 GIMAP7 EIF3M GALNT7 PYM1 MAP3K2 MCL1 MZT2A RUFY3 CAMKMT OTULINL OAS1 SPTSSA ORAI1 CD99 RPS25 OAS3 JAZF1 KRAS STMP1 PSME1 HK2 HIF1A RRAS OGT TASL HNRNPUL1 LSM4 BRD10 TAF1 PSME2 DCAF5 GNB2 RPL27 RPS24 CD300E BZW1 STK24 CRISPLD2 CASP1 PRKACA ARID1B TLR8 RELL1 CTSS HCK SRSF7 SLC25A6 PML ZRSR2 SIVA1 GMFG IGFBP7 CPNE1 MBNL1 BST1 SPECC1 VIM ABHD5 SKAP2 PPP3CA BCL2L13 USP33 LAP3 MT1X MTSS1 AOAH LTB PSMA7 PNRC1 AP5B1 CCNI MX1 ITPR2 TPST2 COX14 CISD3 PRP4K MPST YY1AP1 CEP57 TPK1 LPP TNIP2 DUSP6 EPN1 COX6B1 BROX PIK3AP1 RPL23 MX2 PSMD4 SMCHD1 BTF3 VTI1A MAN1A1 GBP2 SECISBP2 PPP2R2A SBF2 NFATC3 HSPA9 CAPG CMPK1 KLF2 RNASE6 GPBP1 PCYT1A ESD MCUB SYK CALM1 RNF141 DBI ZC3HAV1 UBAC1 ZFP36 MBNL2 FOXO3 TFEC EIF3H FXYD5 H3-3B NCBP3 GADD45GIP1 DENND4A OLA1 XPC ZNF609 FBXL20 SF3B1 PLAGL1 ELMO1 TFCP2 HLA-F HLA-DPB1 CEBPB HADHB DAZAP1 RAB32 TAB2 BRAF OGFR OCIAD1 SIRPB1 HNMT EPB41 APRT NT5C2 YIF1A PTBP3 CTSL OST4 PELI1 FAM120B CYBA

Column: 41698_2025_1270_MOESM4_ESM.xlsx-DEG_Monocyte_PBMC-ENSEMBL
Genes (1751): GRIPAP1 CAT CES1 CR1 SLC11A1 BZW1 SIRPB1 CTSS PLEKHO1 TOMM7 SECISBP2L CYP1B1 CSTA CTBP1 H4C3 ACTR2 CPSF6 ARAP2 SELENOW RPL35A CD300E IFI30 LRRC25 TGFB1 CALHM6 HSD17B11 KDM6A GIMAP7 SRPK2 TPM4 CIB1 PPM1M BMPR2 PAPOLA PLIN2 NUFIP2 CPQ SLC25A37 TRAFD1 MAN1A2 EIF2AK2 UBE2K KLF13 AGO3 HNRNPM CEP170 TUSC2 RPL27A PCBP1 GYG1 IER2 ARID4B MT2A RPL37A P4HB NLRP1 TFEC SNN DAZAP1 CD33 PDCD4 RACK1 CDC42SE1 NUB1 IRS2 S100A12 EIF4B LARP1 CAP1 MARCHF1 AKT1 USP32 POLR2A NLRC4 PSTPIP2 AGTPBP1 CERT1 BTG2 YME1L1 CACUL1 PSMC4 RUFY3 XBP1 ZNF516 SAFB CDK12 GAPDH LIPA HOOK3 APLP2 EIF2S2 LMNB1 CALM2 UBAP1 COA1 PARP14 TPST2 VAMP8 RPL14 FXR1 GOLGA4 CCNI CALML4 SETD5 F13A1 UNC119 PHPT1 GPATCH8 SAFB2 BCL2L13 FBXL17 SQOR CIAO2B KIAA0930 HLA-A FTL LYPLAL1 ZFP36L1 LRRK2 CDK2AP2 EMILIN2 MARCKSL1 STK4 NECAP2 UBR5 ATXN2 HAUS4 HACD4 VCAN TBC1D5 RRAS FBXL20 RBM6 ALDH2 SNRPC DUSP1 ARHGDIA TSR3 MXD1 EIF3H ALOX5 PPP2R5C EPN1 EP300 DPEP2 ARIH1 RB1CC1 PCNX1 HLA-DPA1 PTRHD1 UQCR11 IMMT CNBP GTF2I PPIP5K2 IRF5 ACAA1 PFDN2 RAB3D GABARAPL2 GNB1 ORMDL1 SBF2 CALM3 ABHD3 ASGR2 MSRB2 ANP32B NUTF2 ST6GALNAC3 LYSMD2 PSMA3 ERP44 PPP4R3B MGST1 CD1D MCOLN1 WAC PPT1 CD44 RILPL2 NMI LPXN LAP3 IQGAP2 RPS17 PHF21A TCF7L2 UBAC1 AKAP10 IFITM3 METTL26 RPS29 HADHA UBE4B HNRNPUL1 MRPL52 IGFBP7 TPT1 BBX CAPN7 TMEM131 STIM1 UBALD2 MRFAP1 NCOR2 BRAF RAB8B VNN2 QPCT OAS1 STAG1 CLEC12A ARRB1 COX8A SH3BGRL3 SASH1 EPB41 ATRX MAP3K8 EHBP1L1 STXBP5 KPNA3 LTB NCF2 UBA7 PIP4K2A RPL13A CD14 OCIAD1 PHF14 ZNF277 SFPQ CNTRL CRLF3 METAP2 TRAPPC10 SMAP2 PSMA7 GAB2 CLEC7A CCDC88C YTHDF3 AKR1A1 PCF11 MS4A7 MKLN1 SHTN1 IGSF6 EFHD2 NAP1L1 COX7C CD4 TRIP11 SLMAP FBXO7 LTB4R UBA2 ALG13 GNG10 DNTTIP1 CBX3 FOXJ3 RPS6 CREBBP HELZ APRT NLRC5 MBOAT1 DGKZ CHCHD10 PSMC1 NFATC3 ASAH1 ICAM2 TMEM154 SSB KAT6A POLD4 PDXK RAF1 ITGAM SOS1 SEC31A IPMK SLC66A2 CNPY3 CYBA GLB1 PRKCB TBC1D9 CORO1C BCL3 STUB1 FGL2 NACA CDC42SE2 ARID1A BIRC6 MRPL16 CTSB CEP63 FKBP15 ZNF33A AP2S1 UBA3 CORO1B RAB32 ESD BCAS3 CREBRF TRIM56 RNF146 ATP6V1A IFI35 GIMAP8 LRMDA EZR HLA-DPB1 MRPL23 BTBD1 H3-3B UBL5 MAP2K2 COG5 MED15 FAF1 PLAAT3 MYO1G RPL22 CALCOCO2 PHC3 SEC11A PDE3B TAF1D SLC25A6 CD52 SIRPB2 SECISBP2 TRA2A ACSL4 RHOB PABPN1 PHF20 IL15 TTC14 SAT1 IKZF1 PGP DCAF5 SPOPL EVI2A VPS8 PTPRJ DMXL2 RAB11FIP1 TBCA UBL3 DEGS1 JAK3 FAM110A MTCH1 PLAC8 MID1IP1 SRP9 RPL18 ATF6B CYTIP COTL1 SLC49A4 APEX1 ATXN7L1 SRSF9 GRK2 SP1 EIF3M ERP29 ZNF207 COMMD6 MORC3 MAN1A1 HK3 NCOA3 ZFAND3 EFTUD2 TMEM134 DDT PIKFYVE ITPR1 TPK1 RAB21 RCOR3 SLAIN2 SPECC1 SUB1 EEF1G TTC3 CD55 PSMB4 GBP2 SNRK RPS16 FCER1G RPS10 ARL6IP4 CLEC4A FAM107B PPP1R10 KCNE3 MPLKIP PARP4 DYSF RSF1 CXorf38 EVI5 ZNF644 VMP1 SRSF11 NIPSNAP2 ADPGK BRD7 CPSF2 ZNF407 PABPC1 GABARAP CHP1 CCAR1 LDLRAD4 ABHD5 KRAS CDC5L OTULINL NCOR1 NCOA2 COPS5 NPL OAS2 AHR MOB1A DECR1 FXYD5 TSC22D3 USP48 NUP58 CELF2 FCHSD2 HOOK2 EIF4H UXT PTP4A2 LST1 SOS2 ARHGAP1 MAZ TTYH3 HVCN1 RNF141 MBNL1 BTF3 CASP8 SIVA1 OGFRL1 ELF1 IRAK3 SPG7 RTCB EIF3B MBNL2 NDUFS4 EIF3E RNF216 TIMP2 MTMR11 C6orf62 CUL3 CSTB SKAP2 FAM13A PHC2 TRAK1 NDUFAF3 SERINC3 SERF2 R3HDM1 PTDSS1 GPS2 UCP2 RPL23A CIRSR GOLM2 PPP6C HEXB BST1 RPS27A VPS51 MX1 MDH1 C1QA RBMX SNRPA RNF213 IL6ST TAGAP CPT1A RASGRP4 TKT HSPB1 TALDO1 ATP9B CEBPB TIAM1 NME2 EFR3A GIMAP1 TNKS ELOB PRKCE RARA PHF3 TUBA1A CAPZB WNK1 AGO4 STAU1 GAPT UBE2M RSRC1 SNTB1 GNAI2 RPL21 RBM5 EIF3A PELI2 MIF4GD AHCYL1 CREB1 DENND4A DLG1 OGT CUTA GSAP PIK3CB SRRM2 CCNK GPBP1 DNAJB1 ETS2 FKBP1A MZT2A CA5B DERA RUNX1 EIF5B RBM47 FOXN2 SECTM1 CSDE1 H2AC6 DPYD LY86 CYB5R4 PDHB PLEC SPTLC1 DNAJA2 LFNG NR4A1 FKBP5 CLEC4E TAF10 ADGRE2 NDUFS5 CAPNS1 WDR45 ZC3HAV1 BAZ1B TYMP SULT1A1 PNPLA2 FMNL1 ZC3H13 HNRNPH1 CCNL1 NLRP12 RBX1 TIAL1 IL6R PRKCSH USP33 NOP53 FBL TOP2B JUND COA4 STX6 OAZ1 H2AC20 LMBRD1 PAN3 RPL26 DUSP6 RSRC2 RPSA SDHC TENT5A IGBP1 MCEMP1 BTG1 ANKRD13D CAPZA1 PSMD6 YY1AP1 ADAM15 RASSF2 H1-4 FAM120B EEF1D SMNDC1 AKAP13 AFF1 NCOA4 RPS19 BICRAL BCL7C PNPLA8 APIP PIK3AP1 LAMTOR4 AGTRAP RTN1 ANXA7 TM9SF3 UQCRC1 SNX13 MARF1 ZMIZ1 CCDC69 RNASE1 CITED2 UBE2E1 FRAT2 HMGA1 EIF4A1 TBC1D10C MRPL21 XRCC4 TUBA1B SLC36A4 TAF15 OSCAR GPR65 PAG1 AQP9 THRAP3 ATP6V0D1 NSA2 YIPF3 APOBR RAPGEF2 SLC12A6 CCDC88A PBX3 KMT5B VSIR IREB2 ELOVL5 RELL1 ERGIC3 SP3 RAD21 UBE2L6 ATP5F1E SPTSSA ZNF609 ATRN WASHC2C TRERF1 COXFA4 NDUFB1 PRMT2IP ATP6V1E1 ZBTB20 CDK19 WSB1 ARL8B REEP3 CNPPD1 ANXA1 ZMYM4 ECI1 RPLP2 OPA1 FNDC3A ASH1L RGS19 ARHGAP26 IKBIP RPL31 UQCRB MAP2K1 SAP30 GNAS GDI1 SBNO2 RPL6 SEC63 JDP2 CAMK1 ZFAND6 ZEB2 NDUFAF8 ATP5ME IFI44 GIMAP2 RAB24 HMGN2 CREG1 PPIG ACP3 SERPINB9 TMEM170B TMEM91 NRG1 NADK MCL1 ATP5MF FGD4 TNFSF13B ADNP GPBP1L1 MARCHF2 MRPL41 NDUFA1 PIK3R5 MTSS1 RPL13 WASF2 RBM33 PPP2R5A CYFIP2 UQCRC2 MEFV PXK RPS14 BRD4 WAS SCPEP1 VPS13B ACTB UBE2V1 ARMH3 UBXN4 IER5 ERC1 FAM50A BROX MAP3K2 TET3 TOM1 LSM7 BACH1 HLA-DMB PLAUR ATP5MC3 KIAA0319L MEGF9 PLP2 SNX18 TAP1 SAMD9L PLSCR1 CHD2 RPS10-NUDT3 MTARC1 BLOC1S1 CD37 MX2 TOR1AIP1 APOL3 ATP6V0E1 RPS13 GSK3A CAPG AZI2 BAZ2B CASP4 EIF5A BRK1 STK24 CCT7 TRIM4 APAF1 C3AR1 AKAP9 REV3L ADGRE5 MIDEAS FOXO3 NSL1 MARCHF7 DDX60L SF3B2 STAT6 PRKAG2 MYO9B NT5C2 SOAT1 ATAD2B P2RY13 CFD GRK6 RNF167 CFLAR RPL4 PFDN5 TRPS1 MYO1F EEF1A1 ARCN1 SSR4 CRIP1 SMIM26 NEK7 SRP54 IKBKB COPS3 MAFB CDC37 KDELR1 RXRA JAML RPS6KA4 TIMP1 HLA-DRA RBP7 ITPR2 ANKRD13A PTPRE GINM1 ATP5F1D ARHGAP15 MOSPD2 USP8 RPS2 ZNF106 SRP72 SSU72 KLHL8 LAT2 SMARCD3 TLK2 PYM1 AFTPH F5 ARHGAP25 SEMA4A VPS29 PLSCR3 CLMN ATF6 HSPA8 HK1 NSF COX5A ITGB1 PHF11 AP2M1 RBIS RAP1B OSBPL8 CSNK1G2 PNN SH3KBP1 SF3B1 UTP3 APOO FOLR3 PLXND1 SEPHS2 NUMB OST4 RBM25 TK2 FIG4 TUBB4B DCAF7 LPGAT1 GLTP RGS2 NF1 MTMR3 SRGN RSL1D1 SSBP4 PELI1 AOAH CD86 MICOS13 HNRNPC NAGK GLIPR1 CDC42EP2 ARL8A DYNC1LI2 HDAC9 ADAR CUL1 LCOR N4BP2L2 IRAG2 ALOX5AP GLG1 VTI1A RBFOX2 PMPCB PMVK CIRBP RPL28 CXCL16 PRAM1 SUMF1 TMX1 MSN RPL10A OXA1L SEC62 MPST CYBC1 TNFAIP2 VIM C1orf162 RAB5C JAGN1 ARLN TMX4 SLC6A6 MPEG1 SDCCAG8 STAT2 BTN3A2 MBOAT7 TLR2 SCAPER DNAJC4 PCMT1 NAXE RHOC LSM4 UBE3A NASP STAB1 PLBD1 PDS5B ZNG1E ZFR INPP5D SAMD9 GCH1 PRELID1 JAZF1 P2RY8 NDUFA11 ATP5F1A USP25 PRCP UBC OSBPL9 PILRA SDF2L1 PUM2 CDA PPA1 ZNF292 CTSH RPS18 POLR2L ACTN4 HLA-DRB5 CMTM6 RPL27 PTBP1 ZYX MCTS1 ZNF148 FBXW5 SCFD1 LSM14A TMA7 TLN1 WDR1 GIGYF2 HK2 HLA-B KANSL1 MAPKAP1 RNH1 ZMYM2 GPBAR1 EDEM3 RCSD1 MS4A6A BRI3 MIEN1 RNPS1 CDC73 TNFSF10 TOMM20 CAMK2D PLEK DBI NEMF ARFGAP2 PISD OGFR SLC2A9 FTH1 GSTO1 CASP1 ABI1 ZNF638 NDUFC1 SAP18 NUCKS1 SNX17 QKI SETD2 TMEM65 NSMCE2 JPT1 NBR1 LDHB GALNT2 MED13L RIN2 DOCK8 TPGS1 FDFT1 TET2 FOSL2 MXD4 CNTLN GNG2 TTC39C FES SIPA1L1 RASGRP2 VAV1 GADD45GIP1 HINT1 RNASET2 APP RPL22L1 ATG7 LRRFIP1 SSBP2 MGST2 IMPA2 TMSB10 GSR FAR1 PEA15 TPI1 YIF1A APOL6 PARP8 GRINA MARK3 CRTC3 CD81 SLA SLK CEP350 LRPAP1 CTBS PSMD4 RNF24 NDUFB2 PPP1R21 BRD2 STXBP3 RASA3 MFSD1 COX5B CD36 PPP1CA NUCLEOLIN VRK2 GOLGA7 LRRFIP2 SARAF JUNB SETX PTPRC IER3 RAB10 MYADM NSD3 DNAJC13 MPP7 EIF1B SELL DHX9 SYNE1 PRDX5 FCGR3A GCC2 BCAP31 ALYREF NDUFA13 UBR4 ARL15 TAB2 RPL37 HNRNPA3 CSGALNACT2 PHACTR4 MIF LAIR1 YBX1 APOBEC3A PTBP3 LPP ZBTB7A PITPNA GIMAP4 ATXN7L3B TOX4 SP100 RNF130 HNMT SHISA5 SPTLC2 HNRNPL LY6E ANXA5 PLEKHM2 C19orf38 GAPVD1 C2CD5 PHF20L1 AURKAIP1 INSR MKNK1 BRD3 DGKG KDM3B GNG5 TASOR2 SUPT20H ITCH GMFG SMCHD1 CBL SYF2 SMARCD2 PIAS1 TBC1D2 PARP9 ENO1 VTA1 COPS2 GOLGB1 COPB2 ITM2B ACER3 PCBP2 LYN PLPPR2 G6PD NCBP3 RPL9 COX14 HLA-F SSR2 SNRPB2 ELMO1 HSP90AA1 KCTD12 NONO CHCHD2 KIF13B CCDC6 ORAI1 ATP11A WDFY2 TRPM7 RTN3 ITFG1 SERPINB1 HIF1A ADAP2 DIAPH2 ATP5MG NDUFA3 RAD51B FAM117B GTF2F1 PSMG2 HSPE1 CRISPLD2 ROMO1 SMS AGPAT3 ADA2 ZBED11 GMDS SNRPG ECH1 TMEM14C EWSR1 KLF10 SSNA1 BTAF1 RPL36A MLKL TMCC1 EIF4A2 ANKS1A RPS19BP1 HERC4 ANKRD17 NBAS S100A9 EML4 FKBP3 PSPC1 CST3 ZFP36 TASL PHIP DGKD PLCB1 TAOK1 CREB5 RANBP2 EMB JARID2 IL17RA RNPEPL1 FKBP8 PNRC1 TFCP2 HCK MYD88 ALKBH7 EVI2B PTPN6 TSPO NUP214 GRSF1 RFX3 TAX1BP1 SHARPIN ISG15 CD46 HM13 TASOR OLA1 SNX14 CD300A RSL24D1 FAM32A CSK RAB27A FAM89B MAF1 TRMT1 HNRNPA1 SUZ12 DYRK1A NAAA USO1 STRN3 PRDX1 CPNE3 LARP7 RIPOR2 TBC1D8 SREK1 IDH1 MAP3K5 CALR LCORL CDKAL1 CSF2RA RPS3A SENP6 ACADVL FAR2 HLA-C ST8SIA4 MT1X GCA RPL23 TTC17 CPNE1 USP34 CKAP4 PPP1CC HSPA9 OS9 NRDC KLF3 SPINT2 MLXIP CPVL UBA52 LAMP2 XAF1 RPL24 TIMM8B USP10 BAZ1A RPL38 RAD23A DNPH1 PIP4P2 CUL5 NIPBL TMEM59 PLXNB2 GBF1 PRP4K LBR TENT2 KCNAB2 TMEM164 METRNL EEF2 GLS MIA3 TNPO3 CPD RAPGEF1 SEPTIN9 TLE4 THOC2 TNIP2 ZNF467 ROCK2 MAP3K20 STT3B MYCBP2 HNRNPD PQBP1 TUBB BTBD9 CD164 HIPK1 ANXA2 SCLT1 IFIT2 XPO1 CCT8 PSMC6 NDUFS3 STX16 SEC24B FRYL CLASP2 NCOA1 RPS4X ATP5F1C LAPTM5 EIF3F MEF2A DGCR2 CLTB PPP2R5E STMP1 CYLD SMCO4 TNFAIP8 FAM111A STAT1 EMD GRK3 MYOF EVL ZNF438 BABAM2 YWHAH PML FCGR2B PPP2R2A ANTXR2 NLRP3 ARHGEF3 CLASP1 EDF1 FBXW7 SEPTIN7 TMEM33 CD48 SCAF8 TMTC2 OSER1 EPC2 ANXA6 ARHGAP24 URI1 LMO2 EPSTI1 ABRACL ARID2 CRTAP RPL34 RABGAP1 DDX3X PADI4 ERBIN MED13 KLF4 GIT2 PSME3IP1 RAN HSPA5 PPP3CA RAB1A ETHE1 SLC16A3 MCUB CEP57 RPL7 JAK2 TMEM208 ATP11B MTX1 MYO5A IFITM2 ANTKMT HMOX1 NENF PHACTR2 TGFBI PPP1R7 CD302 PKN2 AGFG1 MBD5 RPS20 NCSTN PLAGL1 UQCR10 NT5C3A SLC22A15 ZNF706 RNF187 WDR33 COP1 TSG101 POLR3GL MICU1 ACTR3 RHOA MAML3 PLXDC2 BTBD7 FLNA LTAP1 PGD GPAT3 PTEN HDGF TNS3 PCYT1A DUSP23 EIF3L CYSTM1 SRSF7 NAMPT RNF145 RBM15B TBC1D22A PBRM1 ATM CISD3 ARID4A EMC3 ID2 PUM1 USP15 HSBP1 ANP32E TAF1 STAG2 TNRC6B PKN1 DDAH2 RPS24 CAMKMT ZNF217 RBL2 GUK1 NUP50 RNF149 MAPK14 COX7A2 KPNB1 GPX1 TCF12 SPIDR RPL17 ANKRD11 CD300C PPA2 MANBA COLGALT1 CD53 FYTTD1 BEST1 ZRSR2 UGP2 GM2A FRG1 USP3 TMEM123 EXT1 MICU2 HAGH PRPF40A TRIM26 GSK3B STK17B MARCKS EMP3 RBM4 COPB1 COX6B1 MAX LYZ SYK PSMD7 MKNK2 STK3 SPI1 RHOT1 FIS1 DNAJC7 CARD19 NFAM1 COPG1 CUX1 ROCK1 PSME2 PHKB FBXO11 LILRB2 POLK WDR70 HMGB2 CSF3R TREM1 ANKIB1 SLC39A11 CDC40 CYRIB RPS11 PTK2B ARID1B E2F3 USP47 CEBPD CTNNB1 CLNS1A RASSF4 STX11 IL13RA1 RIPOR1 IFI16 ECHDC1 WIPF1 LILRB1 NDUFS1 LGALS2 SMARCE1 PWWP2A SNX27 DYNC1LI1 FLI1 SRSF5 KLF2 CDK13 GNB2 KIF13A TLR8 HERC2 SP110 SEC61G XRN2 SIGLEC7 KDM7A GUSB NDUFA6 PSMA1 ICAM3 SARNP PTAFR GLUL TRIP12 ARF6 TANK IFI6 TMEM71 COMMD10 SETDB1 BAX S100A11 STX10 TRIM22 NAPRT IAH1 FCN1 TBL1X LGALS3 KLHL2 RICTOR BPTF GALNT7 MYL6 RIF1 KLF6 GDAP2 UBE2E2 XRN1 TOP1 FNDC3B S100A4 DDRGK1 CD300LF DBNL TPCN1 NHP2 HMGB1 RPL15 GRHPR BID SIK3 AKNA S100A6 ACIN1 XPC SLC24A4 PUDP HADHB QARS1 ABI3 RPS28 CTSL EIF3I COX4I1 DYM SNX2 EIF2S3 DYNLL1 DENND1A PET100 IVNS1ABP SMIM14 TLE5 CRBN SYNGR2 ANAPC11 PSME1 NAIP MICAL2 AP5B1 SERINC1 AIF1 OAS3 TXNIP ELF2 IFNGR2 CDKN1A CNIH1 WASHC4 DAPP1 PIM3 CYTH4 ETNK1 CARS2 SH2D3C CDK2AP1 CCDC59 HSD17B4 NSMCE1 ATOX1 PICALM KIDINS220 ZNF518A RPS8 UBB PNISR MNDA MIS18BP1 IFI44L CCR2 ADD3 NSRP1 UBR2 LILRA1 RPS25 CD99 SIRAL2 GATAD2B OGA NOP10 NDUFB7 COX7A2L ATXN3 RNASE6 EGR1 PRKACA NT5C CCPG1 EIF2A WDR7 METTL9 CHD8 SERPINB8 GLRX NFKBIZ CX3CR1 CMPK1 ZDHHC20 FBXL5 SNF8 PPP1R14B HIPK2 MAP3K11 TRIM38 ECPAS FRY RSBN1L PLEKHJ1 S100Z TRAF7 LAMTOR2 MSL3 ECHS1 CEP85L DGUOK ATXN1 SPG11 JMJD1C SH3BP2 ATF4 SFSWAP MAN2A1 MICOS10 VPS13C
